Paper: PMC9522806
Source: Rummagene, which extracts columns of genes from supplementary tables. Genes are given as human symbols even where the study used another organism, and not in the table's order.

Column: 41598_2022_20774_MOESM1_ESM.xlsx-Sheet1-Group_Statistics
Caption: Compared to the healthy controls, the levels of TNFα, IL**1**  Supplementary Information 1
Genes (18): CCL2 CCL27 CCL5 CSF1 CXCL12 CXCL8 CXCL9 HGF IL13 IL16 IL17A IL18 IL4 IL9 KITLG LIF MIF TNFSF10

Column: 41598_2022_20774_MOESM1_ESM.xlsx-Sheet2-Independent_Samples_Test
Caption: Compared to the healthy controls, the levels of TNFα, IL**1**  Supplementary Information 1
Genes (18): CCL2 CCL27 CSF1 CSF3 CXCL12 CXCL8 CXCL9 HGF IL13 IL16 IL17A IL18 IL4 IL9 KITLG LIF MIF TNFSF10
